Paper: PMC11017085
Source: Rummagene, which extracts columns of genes from supplementary tables. Genes are given as human symbols even where the study used another organism, and not in the table's order.

Column: zr-45-355-S1.pdf-0-Sample
Genes (23): BBS9 C12orf57 C2 C3 C4A C5 C6 C7 C9 KRT1 KRT10 KRT14 KRT15 KRT16 KRT17 KRT18 KRT3 KRT4 KRT5 KRT7 KRT9 PLAC8 SUPT20H

Column: zr-45-355-S1.pdf-36-Sample
Genes (15): C12orf57 C2 C3 C4A C5 C6 C7 C9 KRT1 KRT10 KRT3 KRT4 KRT5 KRT7 KRT9
